Paper: PMC11795029
Source: Rummagene, which extracts columns of genes from supplementary tables. Genes are given as human symbols even where the study used another organism, and not in the table's order.

Column: mmc1.docx-0-DDR_gene
Genes (7): ATM, BRCA1, BRCA2, CDK12, MSH2, PALB2, RAD51
